Paper: PMC6776629
Source: Rummagene, which extracts columns of genes from supplementary tables. Genes are given as human symbols even where the study used another organism, and not in the table's order.

Column: fneur-10-00992.nxml--Unnamed_0
Caption: their respective temperatures of melting (Tm) and relative spliced exons analyzed are listed in **Table 1**  List of PCR primers used for splicing analysis for each gene with the relative spliced exonTNNT2LDB3NFIXSERCA1TNNT3DMD1CACNA1SBIN1RYR1CLCN1GAPDH
Genes (10): ATP2A1, BIN1, CACNA1S, CLCN1, GAPDH, LDB3, NFIX, RYR1, TNNT2, TNNT3
